Paper: PMC6508971
Gene lists read by software from the paper's tables and supplementary files (Rummagene). Names were converted to human gene symbols, whatever the organism studied; row order is not kept.

Column: nihms-1523522.nxml--Unnamed_0
Caption: and fold changes for each of them in the three cohorts are shown in **Table 2**  List of 17 circulating proteins comprising Kidney Risk Inflammatory Signature (KRIS) associated with development of ESRD in the three study cohorts.Effect sizes (fold change) and strengths of associations (as logarithmically base 10 transformed p values) with risk of ESRD are presented. Proteins are grouped to TNF Receptors Superfamily (TNFRSF) members and to other inflammatory proteins. Findings for 177 inflammatory proteins (non-KRIS) not associated with ESRD or not replicated in Joslin T1D and T2D cohorts are presented in the Supplementary Table 1AlternateTNF-R1TNF-R2DR6TAJXEDARRELTIL15RAIL17FDAFCLM6TNFSF15HCC1MIP5M-CSFTIMD3IL1R1IL18R1
Genes (17): CD300C, CSF1, IL15RA, CD55, TNFRSF21, CCL15, IL1R1, HAVCR2, IL17F, RELT, CCL14, IL18R1, TNFRSF1B, TNFSF15, TNFRSF19, EDA2R, TNFRSF1A

Column: nihms-1523522.nxml--Unnamed_1
Genes (13): CD55, TNFRSF21, EDA2R, TNFRSF1A, RELT, IL17F, IL18R1, IL1R1, TNFRSF1B, TNFRSF19, TNFSF15, HAVCR2, IL15RA
